Paper: PMC10025066
Source: Rummagene, which extracts columns of genes from supplementary tables. Genes are given as human symbols even where the study used another organism, and not in the table's order.

Column: 530_2023_Article_1070.nxml--Article_ID
Caption: of attack to be counter measured, classifier, database and performance is illustrated in Table **3**  A comparative summary of various texture-based software face PAD techniquesST1ST2ST3ST4ST5ST6ST7ST8ST9ST10ST11ST12ST13ST14ST15
Genes (10): CD82, CRYBG1, DENND2B, KLF6, MMP11, RECK, SDCBP, ST13, ST14, ST7
